Paper: PMC13701778
Gene lists read by software from the paper's tables and supplementary files (Rummagene). Names were converted to human gene symbols, whatever the organism studied; row order is not kept.

Column: v1.xml-Table_1-Name
Genes (6): CD63, ITGB1, CD44, TSG101, THY1, CD81

Column: v1.xml-Table_2-Gene
Genes (15): DLAT, LIAS, MFN2, AIFM2, ACACB, FASN, TAX1BP1, ACTB, FDX1, DNM1L, SLC31A1, TFRC, SLC7A11, MAP1LC3B, GPX4

Column: v1.xml-Table_3-Name_of_Protein
Genes (14): ACTB, DLAT, LIAS, DNM1L, FASN, SLC31A1, GAPDH, ACACB, SLC7A11, TFRC, FDX1, TAX1BP1, GPX4, MFN2
